Paper: PMC6510484
Gene lists read by software from the paper's tables and supplementary files (Rummagene). Names were converted to human gene symbols, whatever the organism studied; row order is not kept.

Column: v1.xml-Table_1-Sequence
Genes (11): ZNF578, GOLPH3L, KYAT1, MRPL30, HLA-DRB1, ABCC2, NUP210L, CD48, TBL1Y, ZNF433, MAPK10
